Paper: PMC10884844 (part 2 of 4)
Source: Rummagene, which extracts columns of genes from supplementary tables. Genes are given as human symbols even where the study used another organism, and not in the table's order.

Column: mmc1.xlsx-Tables1_Metabolic-related-Unnamed_24
Genes (147): ABCC5 ACACB ACSM4 ADCY4 ADH4 ADIPOR1 AGXT AK2 AKT1 AKT2 AKT3 ALDH7A1 ARF1 ARPC2 B3GALT2 B4GALT2 BET1L C1QB C8G CACNA1B CALML5 CCL14 CD3D CR1 CREB3L2 CSF2 CSNK1G2 CTBP2 CTF1 CTH CTNNA1 CYP2B6 CYP2C9 DDB1 DEGS1 DSC2 ECHS1 ERBB3 ERBIN EXTL1 FMO3 GALNT3 GLYCTK GOT1 GPLD1 GRIN2C GSTM2 GUCY1A2 HK1 HK2 HLA-DMB HLA-DQA1 HLA-G HSD17B6 IFNA16 IFNA7 IKBKB IKBKE IL11RA IL1A IL2 INPP5K ITGA11 ITGA3 ITGA7 KIR2DS5 KLHL9 KRAS LAMP3 LARS1 LDHAL6B MAN1A2 MAP2K1 MAP2K2 MAPK1 MAPK13 MAT2B ME2 MGST3 MT-ATP8 MT-CO2 MT-CO3 NEFM NFKBIA NFKBIE NHERF2 NIT2 NME2 NNMT NODAL NOS2 NR5A2 NRAS NTRK1 OGDHL OR4K17 PAOX PDGFRB PFN2 PGF PGM1 PIKFYVE PLA2G12B PLA2G2A PLA2G2E PLA2G4A PLCD3 PLPP1 PMAIP1 POLA2 POLE POLR3B PRF1 PRG2 PRSS2 PSMC6 PYGM RASGRP3 RB1 RPS16 RPS6KB1 RPS6KB2 RXRB SEMA3F SEPTIN5 SKP1 SMAD3 SRP68 STAT5B STAT6 SUCLG1 SUV39H1 TACR2 TAF6L TAS2R16 TGFB1 THOC1 TOP3A UCP1 UGT1A3 UGT1A4 UGT2B11 VAV2 WASF3 WNT10A WNT9B ZCCHC7

Column: mmc1.xlsx-Tables1_Metabolic-related-Unnamed_25
Genes (138): ABCA12 ACOX2 ACTG1 ADCY3 ADH5 AK4 AKT1 AKT2 AKT3 ALDH3B2 ALDH9A1 ALDOA ALG10 ASH1L ATP5PD ATP6V0A4 ATP6V1F AXIN2 B3GALT1 BRAF C1QA CCL15 CD19 CD3E CD81 CDK4 CLDN20 CLTCL1 COX5B COX7B CSNK1E CTBP2 DLD DSG2 ENO1 EXOC3 EXTL2 F12 FBXW11 FCGR2A FCGR2B FGFR2 FLT1 FTCD GAA GADD45A GALNT17 GOT1 GRB2 GRIA2 GSTA3 GSTM5 GTF2F2 HK1 HLA-DMA HLA-DPA1 HLA-G HMGCS2 HSD17B7 IFNA8 IKBKB INPP5K ITGA5 ITGB2 LAMC2 LDHA LPL MAP2K2 MAP3K7 MAPK13 MAPK3 MAT2A MCM7 MLYCD MYC MYLK NCOR2 NEIL3 NFKB1 NFKB2 NME3 NPY5R NRAS NUCLEOLIN OR2L8 PAK6 PC PDPK1 PDX1 PIDD1 PIGC PIK3R5 PIKFYVE PKLR PLA2G10 PLA2G12A PLA2G2A PLPP2 PLRG1 POLE2 POLR2A POLR3C PPOX PRKAG2 PRKX PSMD1 PTGS1 PTGS2 PYCR1 PYGL RAB11B RAC3 RAD54B RNASE3 RPL27 RXRG SARDH SGPP1 SKP2 SMAD1 SMAD3 SPHK1 STX18 SYNJ1 TAS2R4 TKTL1 TPM1 TSC1 TUBB2A UBE2G2 UBR5 UGT1A10 UGT2A3 UGT2B15 UGT2B17 VARS1 VPS37D WNT9A

Column: mmc1.xlsx-Tables1_Metabolic-related-Unnamed_26
Genes (141): ABCG1 ABL1 ACTN1 ADCY2 ADCY3 ADH5 AKT1 AKT2 AKT3 ALDH1B1 ALDH3A2 ALDH4A1 ALDH9A1 ALDOC ALG11 AMDHD1 AMT ARNT ARRB2 ASS1 ATP1A1 ATP6V0A4 ATP6V0E2 BMP8A C8B CACNA1C CALML5 CASP3 CASP5 CCDC12 CCKAR CCL14 CCL28 CNOT4 COL5A1 COP1 COX8C CR2 CTBP1 CTNNA1 CTNNBIP1 CTSL CYP2A13 CYP2C19 DMD EHHADH ERCC1 EXTL3 F13A1 FCGR3A FGFR1 FTH1 GALNT1 GNAI1 GOSR1 GRIN2D GSTA1 GSTM1 GTF2F1 HK3 HLA-DPB1 HLA-DQA2 IFNA10 IKBKB IKBKE IL12B IL1A IL24 IL4 IMPA1 IQGAP3 ITGA2B ITPR3 KIR3DL1 KMO LAMC1 LDHA LDHAL6A LPCAT3 MAP2K2 MAP3K7 MAPK14 MAPK3 MDH2 MDM2 MS4A1 MT-CO1 MTR MYC MYL12A NCR1 NDUFA2 NEU4 NFKB1 NFKBIA NFKBIE PARS2 PDPK1 PECAM1 PEX11G PFKP PIP5K1A PLA2G2C PLA2G4A PLA2G4B PLA2G5 PLCD4 PLTP POLA2 POLD1 POLR3C POLR3F PRSS1 PSMC4 PYGL RAC3 RFXANK ROBO3 RPS17 SCNN1G SDHA SEM1 SETD1B SLC1A2 SMAD3 SMAD4 SOS1 ST8SIA1 STAG1 STX4 TCF7 TDG TGFA TPM3 UBE2G1 UBE3A UGT1A1 UGT1A8 UGT2A3 UGT2B11 ULK2

Column: mmc1.xlsx-Tables1_Metabolic-related-Unnamed_27
Genes (134): ABCB4 ABCB9 ABL2 ACACA ACOX3 ADCY1 ADCY3 ADIPOQ AIRE AKT1 AKT2 ALDH18A1 ALDH3A2 ALDOB ALG8 APEX2 ASPA BEX3 BRAF C1QC CAB39 CACNA2D3 CAD CANT1 CASP3 CBS CCKBR CD22 CDH1 CGA CHDH CHP2 CNOT7 COL4A6 COX7A1 CUL2 CYP2C8 DAAM2 DGKQ DLAT DMD DNALI1 DOT1L DVL3 ENO1 F11 FCGR2B FGF14 FLT3 GALT GLA GNAI2 GNB3 GPI GSK3B GSTA2 GTF2E2 HCST HEMK1 HLA-DPB1 HLA-DQA1 HLA-DRB4 HMGCS1 IFNA13 IFNA17 IKBKB IL12A IL5 IMPA2 IRS2 ITGA7 ITPKA ITPR3 JAK1 JAM2 KIR3DL2 KRAS LAMB2 MAGOHB MAP2K3 MAPK1 MAPK13 MAPK3 MARS2 MYC MYL6 NCK1 NDUFA3 NEFH OR11G2 PAFAH1B2 PCCB PDPK1 PERP PIK3R5 PLA2G2A PLA2G2F PLK1 POLD1 POLD2 POLR2D POLR3G PRKACA PSENEN PSMB3 RB1 RPL26 RPS6KA2 RPS6KB2 SEC61G SMAD2 SMAD4 SNAP25 SOS1 SPRED1 ST3GAL2 STAT5A SUCLA2 SUCLG1 TCF7 TCF7L2 TFRC TNFRSF1A TOP3B TUBA3D UBE2R2 UGT1A3 UGT1A4 UGT1A7 UGT2A3 UGT2B10 UGT2B11 VPS28 WNT9B

Column: mmc1.xlsx-Tables1_Metabolic-related-Unnamed_28
Genes (132): ACACB ACER1 ACSL5 ACTG1 ADCY2 ADH1A AKT2 ALDH2 ALDH5A1 ALDH7A1 ALG2 ALOX12 AMACR AMPD1 AP1B1 ATP1A3 ATP6V0A2 ATP6V1H C8A CACNA1C CACNA1D CACNA2D3 CALML5 CARS1 CASP3 CBS CCL15 CD22 CD79A CD79B CFL2 CFTR CHMP2B COP1 COX7A2 CSNK2A1 CTLA4 CYP2C9 CYP3A7 ETNK2 FGF17 GAD1 GADD45G GNE GRB2 GRIA1 GSR HIBCH HLA-DQB1 HLA-DRB5 HLA-G HSPA1A HSPA8 IFNA14 IKBKB IL10 ITGA11 ITGA5 ITGB7 ITPA ITPKB JAG2 JAK2 LAMB3 LCMT1 LIG3 LRP1 MAP2K1 MAPK1 MAPK12 MAPK3 MAT1A MDH1 MDM2 MTMR7 NCK1 NCR2 NDUFA1 NFAT5 NFATC4 NOD2 NPY1R NSD2 NTSR1 OR11L1 PIAS2 PIGR PIK3R5 PIP5K1A PKM PLA2G12B PLA2G2D PLA2G4A PLA2G4E PLA2G5 POLD2 POLR2C POLR2L POLR3B POLR3F PRKACB PRKX PSMC5 PTK2 RAC1 RBX1 RNASEH2A RPL24 RPS6KA3 RXRA SAT1 SHH SMAD4 SSBP1 ST3GAL1 SUCLA2 TAF4B TBL1XR1 TCF7L2 TENT4A TKFC TLR5 TNFRSF1A UGT1A1 UGT1A4 UGT2B15 UGT2B7 USE1 VDAC1 VEGFD WARS2 WNT7A

Column: mmc1.xlsx-Tables1_Metabolic-related-Unnamed_29
Genes (134): ABCB1 ADCY2 ADCY3 ADH1A AHCYL2 AKT3 ALDH5A1 ALDH7A1 AMPD3 ASS1 ATP1A2 ATP6V0D1 B4GALT5 BTRC CAB39L CACNA1D CAMK2A CFL1 CLDN18 COX4I1 COX8C CSF2 CTH CTSK CYP2C9 CYP3A7 DGKB DLD DNM2 DPAGT1 DVL2 EHHADH EI24 EIF4G2 EMD EXOSC8 F13B FGF16 FLT3LG FMO5 FYN GFUS GNG3 GOT2 GSS GSTA4 GZMB HDC HLA-DQA1 HLA-DRB1 HLA-DRB3 IARS1 IFNA21 IL2 ILK INSR IRS2 ITGAV ITGB1 ITPK1 JAK3 KIR3DL1 KIT LAMC1 LEPR LPCAT2 LSM7 MAP2K1 MAP2K5 MAP2K6 MAP2K7 MAP3K7 MAPK13 MAPK14 MAPK3 MMP7 MMUT MT-CO3 MVB12A MYC NAGK NAGS NFATC4 NFKB1 NPY2R NUDT2 OR5P2 PDE3B PDGFRB PEX5 PFKP PIK3R5 PIP5K1B PLA2G12B PLA2G1B PLA2G4A PLK1 PLPP1 POLE POLR1H POLR3F PRF1 PRKACG PRKX PSMD14 RASSF1 RB1 RELA RFXANK RPL29 SELL SEMA6D SLC8A1 SMURF2 STAG2 STAT5B STX5 SUCLG2 SV2C TAF6 TCF7L2 TIRAP TNFRSF13B TRIM37 UGT1A1 UGT1A3 UGT1A6 ULK2 UROD VAV2 VDAC2 WNT1 WNT9A YWHAQ

Column: mmc1.xlsx-Tables1_Metabolic-related-Unnamed_30
Genes (126): ABCC1 ABCC8 ABL1 ADCY1 ADCY2 AKR1B1 AKT3 AMPD2 APOC3 APOE ASAH1 ASNS ATP6V1E2 BDH2 BPGM C1GALT1C1 C6 C7 C8A CACNA1C CAMK2B CASP1 CD40LG CDIPT CER1 CFL2 CHERP CHIT1 CHP2 COL2A1 COX5B COX6C CPEB1 CREB1 CTH CYP2C19 DAO DGKG EHHADH ETS1 FAS FBXW8 FLNC FLT3 FLT4 GPX7 GRIA2 GSK3B GSTA4 GTF2E1 HLA-DQA2 HLA-DRA HLA-G HMGCS2 HRAS IDH3G IFNA16 IFNA6 IL13RA2 INPP5J ITGA11 ITGB2 JAK3 KDR KRAS LAMA4 LAMC2 LCMT2 LLGL1 LPAR1 MAP2K1 MAPK14 MAPK3 MLYCD MYL2 NFATC3 NFKB1 NFKBIA NTHL1 NUMBL OGDHL OR5P3 PC PHKB PIK3CA PIK3R5 PIP5K1B PIPOX PLA2G5 PLD1 PRF1 PRIM1 PSMB2 PTGS2 RAC1 RFC1 RFT1 RHOD RPL28 RPS6 RRM1 RXFP1 SCNN1B SESN2 SHC4 SLC11A2 SLC8A1 SMURF1 STX4 SUCLG2 TARS2 TCF7L2 TGFB3 TLR5 TNFRSF1B TP53 UGT1A1 UGT1A10 UGT1A3 UGT1A5 UGT2B4 UQCRQ VCAM1 VDAC3 WASF3 WNT7B

Column: mmc1.xlsx-Tables1_Metabolic-related-Unnamed_31
Genes (129): ABCD2 ACACA ACO2 ACOT8 ACOX2 ADCY1 ADCY4 AKR1A1 AKT1 AMD1 ATG4C ATM ATP6V1H C5 C7 C8G CACNA1C CAMK2D CARD18 CASP1 CD4 CDS1 CFL1 COL3A1 COX15 COX4I1 CPT1B CR1 CTNNA1 CYP26B1 CYP2A6 CYP2C19 DAO DMD DOCK2 DPM3 E2F3 EGFR EGLN2 EHHADH EIF4G1 EP300 FASLG FLNA GCDH GLO1 GNAS GNPTAB GPX6 GRIA1 GSTM4 HIF1A HLA-DPA1 HLA-DQA2 HSPA9 IFNA17 IFNA7 IGLL1 IL22 INPP4B ITGAV ITGB1 ITGB3 ITPR3 KIR3DL2 KRAS LAMA5 LLGL2 LSM8 MAML2 MAP3K7 MAPK1 MAPK12 MAPK3 MAT2A MCHR1 MCM4 MT-ATP6 MT-CO3 MUC2 MYLK NFKBIB NME4 NOS1 NRAS NRG2 OR6C1 OXCT2 PAK6 PCK2 PHKA2 PIAS1 PIK3CB PLA2G12A PLA2G12B PLA2G4B PLA2G4E PLPP2 PPAT PRIM2 PSME1 RAB11FIP1 RAC1 RBX1 RFC3 RPL27A RRM2 SCNN1A SEPSECS SETD1A SHC3 SMAD2 SOCS4 SORD SOS1 STX19 TAF5 TCF7 TNNI3 TPO TRMT11 TUBB2B UAP1 UBE2E3 UBE2J2 UGT1A3 UGT1A8 WNT7A WNT8A

Column: mmc1.xlsx-Tables1_Metabolic-related-Unnamed_32
Genes (126): ABCB6 ACAA1 ACAP1 ACOX3 ACSM2A ACSS3 AKT1 AKT2 AKT3 ALDH7A1 ANAPC7 ASPA ATG4D ATP5F1D ATR BDKRB1 BMP8A C8B CACNA1F CACNA2D3 CAMK2G CASP3 CD27 CD40 CHP2 CIITA COL4A1 CREB1 CREB3L3 CSNK2A2 CYP2A7 CYP2C19 CYP2C8 DDOST DGKA DHRS9 DYNC2H1 EGLN3 ELANE ENDOG FEN1 FGF10 FGFR3 FLT3 FLT3LG GCDH GCLC GMPPA GOT1 GRIA3 GSK3B GSTM4 GTF2I GUCY2D GZMB HLA-DQB1 HMBS HMGCS1 HSPA5 IFNA8 IL10 IL12A IL13RA1 IL6 INPP5K ITGB2 JAK2 KAT2B KCNMB3 KDELR1 KRAS LAMB1 LDHAL6B LEP LPAR4 LSM1 MAOB MAP2K1 MAPK1 MAPK3 MPST MT-ATP8 MTFMT MYC NFATC4 NFKBIA NME5 OR6C75 ORC6 PCK1 PHKA1 PIK3CA PIK3CD PIP5K1C PLA2G4B PLCE1 PLD2 PLXNA3 PQBP1 PSMC3 PTPRB RELA RENBP RFC2 RPS6KA1 RPS6KA2 SELP SHC3 SLC8A3 SMPD1 STAG3 STAT5A TAS2R43 TNFAIP3 TRAF6 TUBA1B TUBAL3 UBA52 UGT1A10 UGT1A7 UQCRQ VANGL2 VCL VTI1B WNT7B WNT8B

Column: mmc1.xlsx-Tables1_Metabolic-related-Unnamed_33
Genes (123): ABCB7 ABL2 ACACB ACOX3 ACSM5 ACTG1 ADCY3 AGRN AICDA ALDH1B1 ALDH6A1 ANAPC5 AOC1 ARRB2 ATP5F1D B4GALT6 BECN2 BET1 C8G CACNA1D CACNA1G CCL18 CCND1 CD247 CD59 CD74 CDKN2A CHIA CHP2 CLDN17 CNOT6L CNTF COX6B1 CP CPE CTLA4 CTNNB1 CTSH CYP27A1 CYP2C8 DLL4 DPYS DRD1 DYNC1H1 E2F2 FCGR3B FGF11 FGFR1 FLNB FLOT2 FLT3LG GDF5 GRB2 GRIA2 GSTK1 GSTM3 GTF2H4 H4C16 HIP1 IFNA10 IL1A IL4 IRF3 ITGB3 JAM2 KMT5C KRAS LAMB2 LCK LDHA LDHAL6A LHPP LIG1 MAOA MAPK1 MAPK14 MAPK3 MCM2 MGAT4B MYL5 NCK1 NEFL NFKB1 NGF NME1 NRAS OR10AG1 PAK6 PCCA PFKP PGR PIK3R5 PLA2G1B PLA2G2F PLA2G4E PLCD3 PLPP3 POLD4 PRKACA PSMB5 PTDSS2 RAC1 RBMX RPL30 RPS6KA3 SESN3 SLC27A2 SPN SUGT1 SYNJ1 TARS1 TAS2R40 TRAF6 TYRP1 UGT1A10 UGT1A6 UGT1A8 VAV1 WNT2 WNT2B WNT5B WNT8A XPC

Column: mmc1.xlsx-Tables1_Metabolic-related-Unnamed_34
Genes (123): ABCA8 ABL1 ACACB ACSL1 AKT2 AKT3 ALDH2 ALDH7A1 ALG6 ANAPC2 AP1G1 AP2A2 ASAP2 ATG3 ATIC ATP5PD ATP6V0D2 C4B C8B CACNA1D CACNA2D2 CALML5 CAMK2A CBR1 CCL17 CHEK2 CLDN17 COL4A2 CPS1 CR2 CTNNA2 CYP2B6 DARS1 DCTN4 DGAT1 DNMT3L DRD2 DTYMK EDNRA EGF EXOSC6 FEN1 FGF12 GMPPB GNAI1 GNAQ GPX5 GRB2 GRIA1 GRK7 GSTM3 HLA-DPB1 HLA-DQB1 HLA-DRB4 HSPA4 IKBKG IL5 INMT IRS1 ITGB1 KRAS L2HGDH LAMB3 LIPC LSM4 MAD1L1 MAP2K7 MAPK12 MAPK3 MAPK8 MUTYH MYC NFATC4 NFKB1 NFKBIA NPL NRAS OLR1 OR6C76 OTUD5 PGM2L1 PIK3CB PIK3R5 PIP5K1C PLA2G2F PLCD4 PRF1 PRKX PRLR PSENEN PSME2 PTPRC RAC1 RAET1L RASGRP3 RPL36 RUNX1 SERPINA5 SETD7 SHC3 SKP1 SLC25A17 SLC8A1 SPTLC2 TAS2R41 TAT TBPL1 TCF7L2 TNFRSF1A TRAF3 TUBA3C TYMP UBE2L3 UBE2QL1 UGT1A7 UGT2A3 ULK3 VTI1A WNT11 WNT3 WNT8B XPA YWHAB

Column: mmc1.xlsx-Tables1_Metabolic-related-Unnamed_35
Genes (121): ABCA4 ACAA1 ACACA AGL ALDH3A1 ALDH7A1 ANAPC4 APAF1 APPL1 ARRB2 ATP6V0E1 BDKRB2 BDNF C4A CACNA1C CACNA1S CAMK2A CAMK2B CAPN2 CCL20 CD14 CDKN1A CHP2 CHRD CNTFR COL4A4 COX7A2L CPT2 CTPS1 CTSG CYP2B6 DAXX DCLRE1C DGKI DLL3 DNM3 DPYD DRD3 DYNC1I2 EGF EIF4A3 EIF4E1B FAS FCGR2A FGF13 FGG GABARAP GAD2 GRK7 GSTM2 GTF2H2 GTF2H3 HARS2 HIBADH HLA-DQA1 HLA-DRB5 HLA-E IFNA13 IFNA21 IL10 ITPKA LAMC1 LIG1 LSM7 MAN2A2 MAPK1 MAPK3 MAPK8 MCM3 MIF MPV17 MT-ATP6 MYL2 NDUFA2 NFAT5 NFATC3 NFKBIB NME2 NRAS NTNG1 OR6C70 P2RX7 P4HA3 PARD6B PARP1 PCYT2 PIAS1 PIK3C3 PIK3CD PIK3R5 PLA2G4B PRKACB PRKX PSMB4 PSTPIP1 RASSF5 RPS20 SELPLG SGCD SGK1 SHC3 SHC4 SLC8A1 SMAD2 SOS1 SPTLC1 TAS2R39 TDO2 TOLLIP TRAF6 TREX1 TSNARE1 TUBB8 TXNDC12 UGP2 UGT1A4 UGT1A6 UGT1A8 WNT10B WNT2 WNT2B

Column: mmc1.xlsx-Tables1_Metabolic-related-Unnamed_36
Genes (115): ABCC8 ACAA1 AKR1A1 AKT3 ALDH1B1 AP2B1 ARRB1 ATP1B4 ATP5MC3 ATP6V1C2 BUB1 CAMK2D CBR3 CCL17 CCL19 CD55 CDKN2A CDS1 CHP2 COX5B CPT2 CR1 CSK CTNNB1 CTSE CTSL CXCL11 DAPK3 DCTN1 DGUOK DKK2 DRD1 DRD4 DVL1 EARS2 EGF EGFR FASLG FHIT GALK2 GNAI2 GPX1 GRB2 GSK3B GSTM2 GTF2H1 H4C15 HAAO HLA-DQA2 HLA-DRB1 HLA-DRB3 HLA-DRB4 IFNA14 IKBKG IL10 IL1A ITGB2 ITGB3 ITGB4 JAK1 LAMA4 LAMB4 LCLAT1 LSM8 MAD2L1 MAGI1 MAN1A1 MAP2K6 MAPK1 MAPK14 MAPK3 MCM6 NAA80 NDUFA3 NFKB1 NFKBIA NGFR NSD3 OR5J2 PAK1 PIK3C2B PIK3R5 PIPOX PKLR PLA2G2F POLA1 POLR1C PPP1R1A PRKACG PRKCZ PRL PSTK RELA RPS19 RPS6KB1 SEM1 SEMA6A SF3A3 SMPD3 SMURF1 SOCS1 SSBP1 STK11 STX8 TAS2R14 TCF7L2 TGFB2 TNNI3 TUBA8 UGT1A5 UGT1A7 UGT2A3 UMPS WNT3 WNT5A

Column: mmc1.xlsx-Tables1_Metabolic-related-Unnamed_37
Genes (119): ABCC10 ACTB AGPAT3 AKR1B1 AKT1 AP2B1 ARAF ARRB1 ATP5MC2 ATP6V1C2 C6 CACNA1F CAMK2B CAMK2G CCL21 CDH2 CDK7 CHP2 CIRSR CNOT9 CPT1B CREB5 CRK CSNK2A1 CTNND1 CYP2U1 DAPK2 DCTN4 DDX46 DRD1 DRD5 DUSP1 DYNC1I1 EHMT1 EIF4E2 ENTPD8 FAR1 FBP2 FGF19 FLNC GATM GFUS GNAI1 GNAS GNRHR GPAT3 GPX2 GUCY1B1 GZMB HLA-DPA1 HLA-DQB1 HLA-DRA HLA-F HRAS HSD17B8 HSPD1 IFNA16 IFNA6 IKBKG IL18 INSR ITGB4 ITGB5 ITPKB KCNJ11 KDSR KRAS KYNU LAMA5 LAPTM4A LCP2 MAN2A1 MAPK1 MAPK12 MCM5 MYL10 NDUFA1 NFATC3 NFKB1 NFKBIB NFKBIE NRAS OR52A1 OXCT2 PIK3C2G PIK3R5 PNMT POLR3C PPP1CC PRKACA PRKAG3 PRKX PSMC1 RAC1 RELA RPS18 RPS6KA1 RPS6KB2 RRM2 SGCG SH2B3 SI SLC9A1 SOCS1 STK4 STUB1 STX1B TAB2 TGFB1 TPO TUBA4A UCK2 UGT1A4 UGT1A6 UGT2A3 UGT2B17 WNT11 WNT5A WNT6

Column: mmc1.xlsx-Tables1_Metabolic-related-Unnamed_38
Genes (116): AADAT ABCB10 ACOX1 AGPAT4 AKR1C2 AKT1 AKT3 ALDH1A1 ALDH2 ANGPTL4 AP2A1 APC ARAF ATP5MC1 ATP5MC2 AXIN1 C5AR1 CACNA1C CALML3 CALML5 CAMK2D CAPN1 CAPN2 CCL20 CCL23 CCND1 CD8A CDKN1A CREB5 CRKL CSK CTNNB1 CYP2A13 DAO DAPK1 DCT DDX3X DLL1 DRD2 DRD5 DUSP2 EARS2 EGFR EPOR FBXW11 FLNA GM2A GNAI2 GNAS GPX3 H2AB3 HLA-DRB5 HLA-E HRAS IFI30 IFNE IFNG IKBKG ITGB3 ITGB6 ITPK1 JAM2 KIR2DL5A KLRK1 KRAS LAMB1 LDHAL6A LIG1 LSM4 MAPK1 MAPK14 MAPK3 MGLL MMUT MT-ATP8 MYL5 NCK2 NECTIN3 NFAT5 NFKBIA NFKBIB NME3 OR4M2 PFKM PGM1 PIK3CG PIP4K2A PLA2G1B PLA2G2F POLE2 PPP1CA PRF1 PRKAB2 PRKACA PRKACB PSMB7 RBM25 RELA RELN RPS4X RUNX1 SETDB1 ST6GAL1 STX17 TJP1 TK1 TLR7 TNFRSF13B TNNC1 TRHR UBE2G2 UGT1A1 UGT2A1 UGT8 VEGFA YWHAB

Column: mmc1.xlsx-Tables1_Metabolic-related-Unnamed_39
Genes (115): AADAT ABCB9 ABCD1 AKR1C1 AKT2 AQP2 ASAH2 ATP5MC1 ATP5PB AXIN2 B4GALT3 BBC3 BTRC C5 CACNA2D2 CALML5 CAMK2G CAMK4 CCL22 CCNA2 CCND1 CD8B CDIPT CDKN2A CDKN2B CMAS CNOT1 CSF2RB CSNK2A2 CTLA4 CUL4A CYP3A7 ECI2 EEA1 EP300 EPRS1 FAS FCGR3A FLNB GAB2 GBE1 GNAQ GNRH2 GPAT4 GUCY1B1 HLA-DPB1 IDH2 IFNA7 IKBKE IL11 IL2 IL3RA IL6 IRS1 IRS4 ITGB5 ITGB7 LAMP1 LCMT1 LFNG LPL LTA4H MAPK1 MAPK12 MAPK3 MAPK7 MAPK8 MCCC2 MYL2 NFKB1 NMUR2 NRAS OR51S1 OTC PFKL PGS1 PIK3C2A PIK3R5 PIP4K2C PKM PLA2G2D PLCG1 POLD1 POLR3G PPP1CB PRKAA2 PRKACG PRPF40A PSMC2 PTEN PXN RAC1 RELA RETSAT SGCA SLC27A2 SRGAP3 STK36 TAF4B TCF7 TCIRG1 TGFB1 TGFB2 THBS1 TK2 TLR8 TNNI3 TPH2 TRHR TUBA1C UGT1A4 VAV2 WNT10B WNT6 ZBP1

Column: mmc1.xlsx-Tables1_Metabolic-related-Unnamed_40
Genes (112): ABCA13 ACMSD ACOT12 ACTB AKT2 ALDH9A1 ALG5 APAF1 ATP5F1E ATP5PB ATP5PD ATP6V0E2 BCAT1 BDKRB1 CACNA1F CACNA1S CAPN1 CBLB CCL19 CD247 CD40LG CNOT10 CPT1A CSF2 CSF2RA CTSO CUL4B CXCL10 CXCL12 CYP1A1 DECR2 DKK4 DYNC2LI1 ECI1 EDNRB EGF EP300 EPAS1 FARS2 FASLG FGF20 GADD45A GNAS GNRH1 GPX4 GRB2 GRK1 GUCY1A1 HLA-DQA1 HLA-DRB1 HLA-DRB4 IFNA8 IKBKG IL3 ITGAV ITGB6 ITPR1 JAG1 L1CAM LDHC LPL LYPLA1 MAPK3 MARCKSL1 MCM7 MYC MYH9 MYL2 NFKB1 NFKBIA OR4N2 PDE3B PGM3 PIK3R1 PIK3R3 PKLR PLA2G12A PLCG2 POLD2 POLR3D POLR3F PPP2CB PRKAB1 PRKACA PRKACB PRODH2 PSMB6 PTEN PTGES RAC1 RAPGEF3 RDH12 RPS4Y1 SETD2 SGCB SSTR2 STK36 TGFB1 THOC3 TPO TRAF2 UBE2G1 UGT1A1 UGT1A3 UGT1A9 UGT2B15 UPP1 VAPA VAV2 VEGFC WNT5B YWHAB

Column: mmc1.xlsx-Tables1_Metabolic-related-Unnamed_41
Genes (113): ABCA9 ACSL3 AGTR1 AKT3 ALDH3A2 AP2A1 APAF1 ARAF AREG ARHGDIA ARPC5L ATP5F1E ATP6V1H AUH B4GALT2 BCL2 BDNF BUB1 C4BPB CALML3 CARD9 CASP8 CCL16 CCR10 CDH1 CDKN2A CFL2 CLDN18 COX4I1 COX5A CSF1R CYP1B1 CYP3A7 EGFR ERCC8 EXOSC7 FABP1 FOXO3 FZD10 G6PC2 GAPDH GGA2 GLI1 GNPDA1 GPX1 GPX5 GSTM5 GUCA1B GZMB HLA-DPA1 HLA-DQA2 HLA-DRA HLA-DRB3 HLA-DRB4 HRAS IDH1 IFNA10 IL23R INSR INSRR ITGB1 ITGB4 ITGB7 ITPR2 KRAS LAMC2 LRAT MAML3 MAPK1 MAPK8 MYC MYL10 MYL5 MYLK NCK2 NFAT5 NFKBIB OAT PCK2 PHKB PIK3R2 PIK3R3 PIP4K2C PLA2G1B PLD1 POLE PPP2CA PRKAA1 PRKAA2 PRKACB PRKACG PRKG1 PRUNE1 PSMB8 PTK2B RELA RIPK3 ROCK2 RPS5 RPS6KA1 SCP2 SETDB2 SNU13 SOS1 SSTR3 TAS2R38 TCF7L1 TGFB2 TH TNFRSF10B UBE2I UGT1A3 UGT2A1

Column: mmc1.xlsx-Tables1_Metabolic-related-Unnamed_42
Genes (108): ABCB5 ACSL4 ADCY4 ADPRM ARHGAP5 ARHGDIB ARPC5L ATP1A1 ATP6V1E2 BCAT2 C4BPA CAD CAMK2A CCNH CD4 CD40 CDC23 CDK4 CFL1 CHEK1 CKM COX5A CPT1A CPT1C CSF2 CSF3 CSNK2B CTSV CYP3A43 DAG1 DDB2 DGKQ DHH EGFR ENDOD1 ENO3 FAH FCGR2B FOXO3 GANC GMPPA GNAS GNB1 GPX1 HACL1 HDAC1 HLA-DQB1 HLA-DRB1 HLA-DRB4 IFNA13 IFNB1 ITGAV KRAS LAMC2 LSM3 MADCAM1 MAP3K14 MAPK1 MAPK8 MGAT5B MINPP1 MYC MYH10 MYH11 MYL5 NDUFA2 NFATC2 NFKBIA NRAS OPLAH OR52R1 PDGFA PHKA2 PIK3R5 PKM PLA2G2D PLOD3 PNPLA3 PPP2R1A PRKAA1 PRKACG PRKG2 PRPF40B PSMA6 RAB5A RDH11 RPL22L1 RUNX1T1 SMO SMURF1 SOCS1 SOS1 SSTR1 STAT5B STS TAB2 TCF7 TGFB1 TGFB2 TGFBR2 TICAM1 TUBB1 UBA7 UGT1A10 UGT1A3 VCL VEGFB WNT5B

Column: mmc1.xlsx-Tables1_Metabolic-related-Unnamed_43
Genes (109): ABCG5 ACTG1 ACY1 ALG9 AP3M1 APAF1 APC ARHGEF4 BCAR1 BCKDHA BCL2 C4B CACNA2D2 CALM3 CAMK2A CAMK2B CBL CCL21 CD55 CDIPT CDS2 CES1 CHUK CIITA CMPK2 CSF1R CTNNA2 CYP4A22 DIS3 DYNC1LI1 ECSIT ENO2 FBXO5 FZD5 G6PC1 GCLM GNAI1 GNAI3 GNAS GPI GRB2 GSTK1 GSTM5 GTF2H4 GTSE1 GUCA1A H4C14 HCLS1 HDAC2 HLA-DPB1 HLA-DRA HLA-DRB5 HRAS HSD17B10 ID3 IL33 IL4 IPPK IRF3 ITGAV ITGB1 LSM2 MAPK1 MAPK14 MAPK3 MAPKAPK3 NDUFA3 NFATC1 NFKBIE NRAS NSD1 PAK5 PCK1 PCK2 PDE3A PDE4B PDGFC PHKA1 PIAS1 PIK3CG PIP5K1C PLD1 PLD2 PLPP1 PRKACA PRLR PSMA7 PTPRZ1 RELA RPL26L1 SH3GLB1 SOCS3 SOS1 SOX17 STRADA SYMPK TAS2R20 TCIRG1 TGFB1 TGFBR1 TNNC1 TP53 UBA1 UBE2H UGT1A5 UGT1A8 UGT2A1 VEGFA WEE2

Column: mmc1.xlsx-Tables1_Metabolic-related-Unnamed_44
Genes (110): ABCG8 APH1A ARAF ATP6V0D2 ATP6V1D BCL2L1 C4A CACNA1S CACNA2D4 CAMK2D CCL23 CCND1 CD3D CDC42 CDKN2A CNTN1 CSNK2A1 CTNNB1 CTSC CYP2A6 DGKQ E2F3 ENO3 EZR FABP4 FGF9 FH GGT6 GLI1 GMPPB GNA15 GNAI3 GPX2 GTF2H3 H2BC3 HLA-DQA1 HLA-DRB3 HLA-DRB5 IFIH1 IFNA14 IKBKG IL5 INPP4B IRS4 ITGB1 ITGB5 ITPR1 KRAS LAMA2 LAMB2 LCK MAPK1 MAPK12 MAPK3 MCCC1 MCM2 MET MOGS MYL10 NCSTN NDUFA1 OR51F2 PDGFB PEX1 PGAM4 PIK3CA PIK3R3 PIK3R5 PIPOX PLA2G12A PLA2G1B PLCB2 PLPP2 POLR1E PRKACB PRKG2 PRKX PRL PSMB1 PYCARD RAB5C RELA RPS6 SAT2 SGO1 SHC3 SIAH1 SLC25A6 SMAD5 SOCS3 SRD5A2 SRSF8 STAT5A TAS2R50 TCF7L2 TGFB3 TGFBR2 TNF TNFRSF13C TP53 TPM4 UBE2J2 UGP2 UGT1A10 UGT1A7 UGT1A9 UNC5A UQCRHL VPS4A WNT16

Column: mmc1.xlsx-Tables1_Metabolic-related-Unnamed_45
Genes (101): ACTB ACTC1 ADH7 AGPAT1 ALDH9A1 ANPEP ARFGAP3 ARHGEF2 ARNT ATP4B BDKRB2 C5AR1 CAMK2B CCNA1 CCND1 CD3E CDKN1B CDS2 CLDN16 COX7B2 CPT1C CSF1 CSF2RB CSNK2A2 CTNND1 CYP2A7 DGKB DNAI1 DTX4 DUSP7 E2F2 ENO2 EP300 FGF8 FOXO1 FOXO3 FUT8 GBA1 GNA11 GNAI2 GNAO1 GPX3 GSTA1 H2AX HLA-DQA2 HRAS IFNA16 IFNA5 IGSF5 IKBKG IL10 IL13RA1 IL18 IL22RA2 ITGB6 KCNMB2 KRAS LAMB2 LAMB4 MAP3K14 MAPK1 MAPK14 MYL10 NAT2 NLGN2 NT5C1A NUDT12 OR13H1 PAK6 PDE3B PGM1 PIK3CA PIK3CB PIK3R1 PIK3R5 PKP2 PLD2 POLR3GL PRKCB PRPH2 PSMA8 PTTG1 RAC1 RBX1 RPLP2 SEC61A2 SF3A2 SKP1 SOS2 SRD5A1 STK11 SUFU TAS2R45 TCF7L1 TIAM1 UGT1A8 UQCRHL UQCRQ VEGFA VEGFC VEGFD

Column: mmc1.xlsx-Tables1_Metabolic-related-Unnamed_46
Genes (96): ABCD4 ACTG1 ADCY8 ADH6 AGPAT2 ALDH3A2 AP3D1 APAF1 ARAF ARPC1A ASH1L ATP1A3 ATP5F1D ATP6V0E1 ATP6V1A ATP6V1D BIRC2 BMP4 CALML3 CAMK2G CCL22 CD82 CDC27 CDKN1A CFH CLDN23 CNOT6 CSF1 CSH1 CTNNA1 CYP3A43 CYP4A22 DDIT4 DGKB DGKG DNM2 FABP2 FARP2 FGF7 FST GGT7 GPX4 H2AZ1 HBEGF HLA-DQB1 HLA-DRB3 HLA-F IFNA4 IKBKG IL1B IL6 ITGB7 ITPR1 ITPR2 KIR2DL5A MAPK12 MAPK8 MFNG MGAT1 NFATC4 OR9K2 PAK1 PDE4A PDGFRA PIK3CA PIK3CB PIK3CD PIK3R2 PIK3R3 PIK3R5 POLR3A PPARA PPP3CB PRKACA PRKX PTPN11 RAF1 RELA RND1 RPL22 SLC25A5 SMNDC1 SOS1 SPP1 TAS2R8 TGFBR1 TNFRSF10A TPR TRAF6 TUBA3D UGT1A6 UGT1A7 UGT2B10 UTS2R VDAC1 VEGFB

Column: mmc1.xlsx-Tables1_Metabolic-related-Unnamed_47
Genes (96): ABCD3 ADAR APAF1 ATP4A ATP5F1A ATP6V1C2 BCAS2 BCL2 BCL2L1 BDKRB1 CACNA2D4 CALM3 CALML5 CAMK2A CAMK2D CCND1 CD164 CD3G CDC25B CDC27 CDH2 CEL CFB CKMT1B COL11A1 CSNK1A1 CSNK2B CYP4F3 CYP7B1 DCT DCTD DGKA DGKG DHRS4 DUSP5 EGF EZR FAS FBXW11 FGF6 GNAI1 GNG13 GSTA1 GSTA2 GSTO2 H2BC5 HLA-DRB1 HLA-E HRAS HSPA6 HSPA8 IFNA2 IKBKG IL3RA IRS2 ITGAV ITPR2 KLRC3 KRAS LAMB3 LDHB MAPK1 MAPK14 MYC NCK2 NRXN3 NUDT2 PCK1 PIK3CA PIK3CB PIK3CD PITX2 PLA2G1B PLCB1 PLCG1 PRKACB PRKACG PRKCA PRLR PTEN PYDC1 RBPJL RELA RPL23A SUFU TAS2R46 TGFB2 TGFBR2 TLR4 TNNC1 TP53 TRAF2 UGT2B7 VDAC2 VEGFC YES1

Column: mmc1.xlsx-Tables1_Metabolic-related-Unnamed_48
Genes (97): ADAM10 ADCY9 ALCAM ALDH1A3 ALDH3A1 APC ARF6 ATP1A2 ATP5F1A ATP6V1H AXIN1 BDKRB2 BMP2 C2 CALM3 CAMK2B CAMK2G CBLC CCNA1 CD40LG CDC25C CDK2 CDK6 CDKN1B CHRM1 CPB2 CSF3R CTNNA3 CXCL12 CYP1A1 DGKI DUSP6 FADD FASLG FGF23 FGF5 G6PC2 GAPDH GGT5 GJD2 GMPR2 GNA12 GPAT2 HLA-DRA HLA-DRB4 HRAS IFITM1 IFNGR2 IL3 ITGB1 LAMC1 LAMC3 LSM2 MAGI3 MAPK1 MAPK12 MET MYBPC3 NCBP2 NFATC3 PEX11B PIK3CB PIK3R3 PLA2G4E PLCG2 PLPP3 POLR2B PPP2R1B PPP3CA PRKAB2 PRKX PRL PTK2B PYCR3 RAF1 RIGI RPL18 SCP2 SLC25A4 SORT1 STAT5B TAS2R7 TCF7L1 TCF7L2 TGFB1 TGFBR1 TGFBR2 TNFRSF10D TRAF6 TUBB6 UBE2L3 UGT1A6 UGT1A9 UGT2B4 VDAC1 VEGFB VPS36

Column: mmc1.xlsx-Tables1_Metabolic-related-Unnamed_49
Genes (96): AKR1D1 ALDH3B1 ARAF ARPC5L ATF6 ATP5PF ATP6V1E1 BMP2 CALML3 CAMK2D CCND1 CD4 CD46 CD59 CDC25A CDK4 CHEK1 COL11A2 COL1A1 CSF2 CSNK1D CSNK1E CYP1A2 DCP2 DGKA DUSP3 EP300 FGF18 G6PD GAA GAMT GLI2 GNA13 GNAI2 GNAI3 H3-3B HGSNAT HSP90AA1 IFNA1 IL4 ITGA10 LAMA3 LAMC1 LCP2 LIPF LTC4S MAOB MAP3K2 MAVS MSH2 NCK1 NFATC3 NFATC4 NFKB1 NGF NHLRC1 NPBWR2 PARD6B PDE6C PEX19 PIAS4 PIK3CD PIK3CG PLCB2 PLCE1 PLCG1 PLCZ1 POLR2A PPARA PPP1R12B PRKAB1 PRKACG PRKCB PRPF8 PRPH PTPRM RBX1 RELA RPL18A SELE SLIT1 TAS2R13 TCF7L1 TGFB3 TGFBR2 TJP1 TNFRSF14 TPM3 TPM4 TRAF6 UCK1 UGT1A5 UQCRB VDAC2 VDAC3 WAS

Column: mmc1.xlsx-Tables1_Metabolic-related-Unnamed_50
Genes (94): ABCA2 ACTC1 ADCY6 ADCY8 ADH7 ALDH3B2 AMHR2 APC AQP7 ARAF ATP5ME ATP6V1B2 AXIN2 BMP7 BTRC C1S CALML5 CAMK2G CBLC CCL4L2 CCND1 CD8A CD9 CDC20 CDC42 CDC6 CHRM2 CLDN16 COX6A2 COX7A2L CRK CYCS DCK DDX3Y DERL1 DGKI ECH1 EGFR FCGR2C FZR1 GGT6 GLI2 GNA11 GPI GRK1 GSTA2 GSTK1 HLA-DPA1 HSD17B12 HSPD1 IFNE IL5 IRAK4 IRS2 ITGA10 KIR2DL1 KLRD1 LAMA2 LAMA4 MAPKAPK2 MET NECTIN4 NPBWR1 ODC1 PDE6D PDGFD PI4KB PIK3CG PIK3R1 PIK3R5 PLCG1 PLCG2 PPARD PRKAA2 PRODH PROS1 PYCARD RAB31 RELA RPL19 SESN1 SGCD SLIT3 TAS2R19 TGFB2 TGFB3 TGFBR2 THBS3 TNFRSF10B TP53 TUBB UBE2N UGT2B17 VDAC3

Column: mmc1.xlsx-Tables1_Metabolic-related-Unnamed_51
Genes (94): ACTG1 ADCY1 ADCY3 ADCY7 ADCY9 ADH6 AKR1C2 ALDH4A1 ALDH9A1 ALYREF ATP6V1B1 C3 CBLC CCL24 CD40 CD8A CD8B CDC20 CDK4 CLCF1 CLDN23 CSK CXCL8 CYCS DNASE2B E2F3 EXOSC9 FGF3 GGT7 GLI3 HLA-DRB1 HLA-DRB5 HRAS IDE IDH2 IFNE KRAS LAMA5 LTBP1 MAOA MET NFATC2 NFATC3 NFKBIB NRG4 OR51B5 PAK5 PDE4D PHOSPHO1 PIK3CA PIK3CG PIK3R1 PIK3R2 PIK3R3 PIP5K1C PLA2G4E PLCB2 PLCG2 PLIN1 POLR2D PRKAA1 PRKCG PRKX PRLHR PTCH1 PTK2B RAB11A RALGDS RELA RPL21 SDHA SERPINF2 SGCD SGCG SH2B2 SHC1 SLC9A6 STAT5B TAB2 TAS2R10 TBK1 TGFB1 TGFB3 TGFBR1 THBS2 TNFRSF10C TRAF6 TUBB2B UBE4B UGT2B10 UGT2B15 UGT2B17 UQCRQ YWHAZ

Column: mmc1.xlsx-Tables1_Metabolic-related-Unnamed_52
Genes (96): ACTB ADCY8 AGA AKR1C1 ALDH3A2 AOX1 ATP5F1D ATP5MC3 ATP6V1A BUB3 C1QB CACNA2D4 CALML3 CCND1 CD6 CD8B CDH1 CKMT2 CRKL CSF2RB CSH1 CYP4A22 DDX39B DUSP4 EXOSC10 FGF4 FYN GGT5 GLI3 GNAI1 GSK3B HLA-DPB1 HLA-DRA HRAS HSP90AA1 IDH1 IFNG INPP5E ITPR1 KLRC1 LAMB1 LCLAT1 LEFTY1 LTA MAP3K14 MAPK8 MAPK9 MGRN1 MYH3 NFATC1 NFKBIA NLRC4 NTN1 OR10J5 OSMR PAK5 PDE6A PDGFC PIK3C3 PIK3CB PIK3CG PIK3R2 PLCB1 PLN POLR2C PRKCB PRKCD PROC PTCH1 RALB RAP1A RHOH RPS3A SEC61A1 SERPINE1 SGCA SGCG SKP1 SLC18A1 SOCS3 SPHK2 SRC STAT5A STING1 TAS2R31 TGFB3 THBS1 TOMM40 TP53 TPM4 TRAF5 TRAF6 UGT2A1 UGT2B15 UGT2B7 YWHAH

Column: mmc1.xlsx-Tables1_Metabolic-related-Unnamed_53
Genes (90): ACTC1 ADCY6 ALDH1A2 ALDH3A1 AMH AP3M2 ARAF ATP5MC2 ATP6V1C1 ATP6V1E1 BCL2L1 BDKRB1 BMP8B CACNG5 CALM3 CALML3 CCL16 CCND1 CD44 CHMP4A CHP1 CLDN17 COL1A2 CSF2RA CWC15 CYP1A1 DHRS4 DNAH1 E2F2 EDC3 FABP3 FBXW11 FGA FGF1 FLOT1 GALM GNAI2 GSK3B H2AC12 HPGDS HSPB1 IFNGR1 IL12B IL1B IL1RAP IL20 IL3 INPP5D ITGA8 ITPR2 KIR3DL3 KRAS LAMA4 LCK MAPK8 MSH3 MYBPC3 MYH2 MYH7B NPFFR2 OCLN OCRL PAK1 PIK3C2B PIK3R1 PIM1 PLCG1 POLR3A PRIM1 PRKCA PTEN PYCR2 RAF1 RAP1A RAPGEF3 RBX1 RPL10A SGCA SLC18A2 SOS2 TCIRG1 TJP1 TP53 TRADD TRAF3 UCK1 UGT2B4 VWF WNT16 YWHAZ
